Paper: PMC9000045
Gene lists read by software from the paper's tables and supplementary files (Rummagene). Names were converted to human gene symbols, whatever the organism studied; row order is not kept.

Column: jcm-11-01873.nxml--Feature
Genes (6): CEBPA, FLT3, GATM, MID1, NPM1, WT1
